Gene lists read by software from the paper's tables and supplementary files (Rummagene). Names were converted to human gene symbols, whatever the organism studied; row order is not kept.

Genes (5): IL6 CXCL10 CCL2 VEGFA IL10
Column: medicina-58-00909.nxml--Cytokine
Caption: A summary of cytokine analysis for group 3 is presented in **Table 4**  Summary of cytokine evaluation in group 3 (n = 12)IL-1βIL-6IL-8IL-10IL-12IP-10MCP-1TNF-αVEGF

Paper: PMC9324281
